Source: Rummagene, which extracts columns of genes from supplementary tables. Genes are given as human symbols even where the study used another organism, and not in the table's order.

Genes (5): HES6, ASCL1, DLL1, VSX2, GAPDH
Column: pone.0135830.s007.docx-0-Gene
Caption: (Promega, Madison WI) and 10 μM each of the appropriate forward and reverse primers (**S1 Table**)  List of primers used for RT-PCR and qRT-PCR.(DOCX)  Click here for additional data file

Paper: PMC4546156
